Paper: PMC4538402
Source: Rummagene, which extracts columns of genes from supplementary tables. Genes are given as human symbols even where the study used another organism, and not in the table's order.

Column: BMRI2015-515798.nxml--Gene
Caption: epigenetic events for MDS and benzene ranked by the WoE approach are shown in **Table 2**  Molecular landscapes (polymorphisms, mutations, epigenetic events) for MDS and benzene ranked by WoEGeneGSMT1NQO1TNF-αRAD51TP53RUNX1DNMTsMPOInterleukinsGPA
Genes (23): APEX1, BLM, DNMT1, DNMT3A, DNMT3B, GSTM1, IL10, IL12A, IL4, MBD2, MPO, MRPL28, MSH2, NQO1, PARP1, RAD51, RUNX1, TCEAL1, TP53, VCAM1, VEGFA, WRAP53, XRCC1

Column: BMRI2015-515798.nxml--Molecular_landscapes
Genes (6): GYPA, MPO, NQO1, RAD51, RUNX1, TP53
